Paper: PMC11306434
Source: Rummagene, which extracts columns of genes from supplementary tables. Genes are given as human symbols even where the study used another organism, and not in the table's order.

Column: 10565_2024_9897_MOESM7_ESM.docx-0-Gene_human
Genes (5): SIRT5, SMAD3, RAD51C, RFC4, SIRT1
